Paper: PMC12796098
Source: Rummagene, which extracts columns of genes from supplementary tables. Genes are given as human symbols even where the study used another organism, and not in the table's order.

Column: main.nxml-Table_2-Gene
Genes (11): ANKRD10, ATG2B, CLDND1, DNAJC4, LHFPL2, NPRL3, PDGFC, SMC6, SMG7, TBC1D5, VPS8
